Source: Rummagene, which extracts columns of genes from supplementary tables. Genes are given as human symbols even where the study used another organism, and not in the table's order.

Genes (5): CPT2, CROT, CD36, G6PC1, PDK4
Column: 41598_2023_44954_MOESM2_ESM.docx-0-Gene
Caption: Western blot and RT-qPCR were well established previously**1**  Supplementary Table 1

Paper: PMC10589318
